Gene lists read by software from the paper's tables and supplementary files (Rummagene). Names were converted to human gene symbols, whatever the organism studied; row order is not kept.

Genes (77): AAAS, ACAD9, ARPC1B, CHD4, CMAS, COMT, COPA, CYB5R3, DCAF1, DDOST, DDX18, DDX39A, DDX47, DDX54, DDX6, DHX9, DPM1, EIF2S1, GFPT1, GTF2H3, HADHB, HDAC1, HNRNPD, HSPD1, IARS1, IGF2BP1, KHDRBS1, KTN1, LAMB3, LRPPRC, LRRC59, MYL6, NOMO1, NPM1, NUP155, NUP93, PAF1, PDHB, PDS5B, PES1, POLDIP3, PRPF6, PSMC4, RACGAP1, RBBP4, RBBP7, RBMXL3, RFC4, RFC5, RPL12, RPL17, RPL27, RPL4, RPL5, RPL6, RPS18, RPS2, RPS3A, RPS8, RRBP1, RRP1B, SART3, SEC23A, SF3B1, SLC25A1, SNRPE, SRPK1, SRPRA, SUN2, TRAM1, TRIM28, TSFM, USP7, WDR3, XRCC5, XRCC6, YME1L1
Column: mmc2.xlsx-b_proteins_Isotype_ratio_10-Naïve
Caption: Table S1. Immunopurification-mass spectrometry quantitative proteomics, Related to Figures 1 and 2

Genes (129): ACSL3, AIFM1, AP1M1, AP1M2, AP2A1, AP2B1, ARF4, ATL3, ATP5F1C, AUP1, BRIX1, BUB3, CALR, CANX, CLPX, CPSF7, CSTF1, CTR9, DDB1, DDX17, DDX21, DDX24, DDX27, DDX5, DHCR7, DNAJA1, EDC4, EEF1A1, EEF1A2, EEF1G, EIF2A, EIF4A1, EIF5A, ERP44, ETHE1, EXOSC10, FBL, FBXO2, FDPS, FEN1, GALNT3, GNA11, GTF2H2, GTF3C3, HACD3, HNRNPF, HNRNPK, HNRNPL, HPSE, HSPA5, KPNA1, MAGOHB, MAGT1, MCM4, MICAL2, MRE11, MRPS2, MRPS22, MTIF2, MYO1B, NAP1L1, NFS1, NKTR, NOP56, NSDHL, NUCLEOLIN, NUP37, OS9, OXCT1, PA2G4, PABPC1, PALLD, PBRM1, PCID2, PCNA, PLCD1, PPAN-P2RY11, PRPS1, RAE1, RBM28, RBM39, RCC1, RECQL, RHOC, RPL10A, RPL11, RPL13A, RPL18, RPL3, RPL7, RPL7A, RPL8, RPL9, RPLP0, RPLP2, RPN2, RPS15A, RPS17, RPS20, RPS3, RPS6, RPS9, RRP12, RSL1D1, SENP3, SLC25A13, SLC25A3, SLC25A5, SLC25A6, SLC3A2, SSR4, SSRP1, SUPT16H, SUPV3L1, TBL2, TBL3, TCP1, TECR, TFB2M, TIMM44, TMCO1, TMEM33, TMX1, TOPBP1, TRIP12, TUFM, U2AF2, UTP14A, YY1
Column: mmc2.xlsx-b_proteins_Isotype_ratio_10-Both
Caption: Table S1. Immunopurification-mass spectrometry quantitative proteomics, Related to Figures 1 and 2

Genes (50): ABCD3, ACLY, ACTR3, ADAR, AHNAK, AK4, CCT2, CDC5L, CNKSR2, DDX3X, EEFSEC, EMD, EP400, EPHA2, EPS8, ETFA, ETFB, FARSA, FUBP3, GRAMD2B, HADHA, HLA-C, HNRNPH2, HNRNPH3, LEMD3, MAIP1, MATR3, MIA3, MOV10, NDUFS2, NKRF, NOMO1, OXA1L, PAFAH1B1, PDIA6, PHF6, PLOD2, PPP1CC, PPP2R1A, RBM17, RPL19, RPS27A, RPS5, SCP2, SDF2L1, SRP72, STON2, TAF1, TMEM40, UTP20
Column: mmc2.xlsx-b_proteins_Isotype_ratio_10-HSV-1
Caption: Table S1. Immunopurification-mass spectrometry quantitative proteomics, Related to Figures 1 and 2

Genes (255): AAAS, ABCD3, ACAD9, ACLY, ACSL3, ACTR3, ADAR, AHNAK, AIFM1, AK4, AP1M1, AP1M2, AP2A1, AP2B1, ARF4, ARPC1B, ATL3, ATP5F1C, AUP1, BRIX1, BUB3, CALR, CANX, CCT2, CDC5L, CHD4, CLPX, CMAS, CNKSR2, COMT, COPA, CPSF7, CSTF1, CTR9, CYB5R3, DCAF1, DDB1, DDOST, DDX17, DDX18, DDX21, DDX24, DDX27, DDX39A, DDX3X, DDX47, DDX5, DDX54, DDX6, DHCR7, DHX9, DNAJA1, DPM1, EDC4, EEF1A1, EEF1A2, EEF1G, EEFSEC, EIF2A, EIF2S1, EIF4A1, EIF5A, EMD, EP400, EPHA2, EPS8, ERP44, ETFA, ETFB, ETHE1, EXOSC10, FARSA, FBL, FBXO2, FDPS, FEN1, FUBP3, GALNT3, GFPT1, GNA11, GRAMD2B, GTF2H2, GTF2H3, GTF3C3, HACD3, HADHA, HADHB, HDAC1, HLA-C, HNRNPD, HNRNPF, HNRNPH2, HNRNPH3, HNRNPK, HNRNPL, HPSE, HSPA5, HSPD1, IARS1, IGF2BP1, KHDRBS1, KPNA1, KTN1, LAMB3, LEMD3, LRPPRC, LRRC59, MAGOHB, MAGT1, MAIP1, MATR3, MCM4, MIA3, MICAL2, MOV10, MRE11, MRPS2, MRPS22, MTIF2, MYL6, MYO1B, NAP1L1, NDUFS2, NFS1, NKRF, NKTR, NOMO1, NOP56, NPM1, NSDHL, NUCLEOLIN, NUP155, NUP37, NUP93, OS9, OXA1L, OXCT1, PA2G4, PABPC1, PAF1, PAFAH1B1, PALLD, PBRM1, PCID2, PCNA, PDHB, PDIA6, PDS5B, PES1, PHF6, PLCD1, PLOD2, POLDIP3, PPAN-P2RY11, PPP1CC, PPP2R1A, PRPF6, PRPS1, PSMC4, RACGAP1, RAE1, RBBP4, RBBP7, RBM17, RBM28, RBM39, RBMXL3, RCC1, RECQL, RFC4, RFC5, RHOC, RPL10A, RPL11, RPL12, RPL13A, RPL17, RPL18, RPL19, RPL27, RPL3, RPL4, RPL5, RPL6, RPL7, RPL7A, RPL8, RPL9, RPLP0, RPLP2, RPN2, RPS15A, RPS17, RPS18, RPS2, RPS20, RPS27A, RPS3, RPS3A, RPS5, RPS6, RPS8, RPS9, RRBP1, RRP12, RRP1B, RSL1D1, SART3, SCP2, SDF2L1, SEC23A, SENP3, SF3B1, SLC25A1, SLC25A13, SLC25A3, SLC25A5, SLC25A6, SLC3A2, SNRPE, SRP72, SRPK1, SRPRA, SSR4, SSRP1, STON2, SUN2, SUPT16H, SUPV3L1, TAF1, TBL2, TBL3, TCP1, TECR, TFB2M, TIMM44, TMCO1, TMEM33, TMEM40, TMX1, TOPBP1, TRAM1, TRIM28, TRIP12, TSFM, TUFM, U2AF2, USP7, UTP14A, UTP20, WDR3, XRCC5, XRCC6, YME1L1, YY1
Column: mmc2.xlsx-b_proteins_Isotype_ratio_10-Total
Caption: Table S1. Immunopurification-mass spectrometry quantitative proteomics, Related to Figures 1 and 2

Paper: PMC7957091
